Paper: PMC4699813
Source: Rummagene, which extracts columns of genes from supplementary tables. Genes are given as human symbols even where the study used another organism, and not in the table's order.

Column: pcbi.1004431.s004.docx-0-Gene_symbol
Caption: as well as for genes indicating inflammation or activation of a specific pathway (see **S1 Table**)  Predesigned TaqMan assays for quantitative gene expression analysis.(DOCX)  Click here for additional data file
Genes (84): NR0B2 SULT1A1 CYP2D6 INSIG1 NAT1 SULT1B1 SLC22A7 CYP2C9 POR PPARA NCOA2 ALAS1 SCD NCOA3 SLC10A1 VEGFA SREBF1 GSTA2 NR2F2 NR1I2 CYP2A6 CYP3A4 CEBPB CYP2C19 PPARG TNF DPYD FABP1 CEBPD ARNT HMGCS2 ADH1A NFKB1 ABCG2 NR3C1 SOCS3 NAT2 SLCO1B1 NFKBIA CYP1A1 STAT3 JUN NR2F1 AHR NR1I3 PCK1 CYP2E1 FOXO1 CCL2 UGT1A1 CYP3A7 CYP7A1 PDK4 ABCC2 GSTM1 HMGCR FOS FDFT1 TPMT CYP2B6 CYP2C8 CYP3A5 G6PC1 GAPDH SOD2 CREBBP NR1H4 ACOX1 VDR CPT1A UGT2B7 GSTP1 RXRA NR1H3 HNF4A HK2 HMOX1 CEBPA ABCB1 NCOA1 ELK1 CYP1A2 CRP ALDH2
